Paper: PMC12666366
Gene lists read by software from the paper's tables and supplementary files (Rummagene). Names were converted to human gene symbols, whatever the organism studied; row order is not kept.

Column: main.nxml-Table_2-ID
Genes (27): ATP7B, AURKA, CA9, CHAC1, CXCL2, FANCD2, FLT3, G6PD, HILPDA, HSF1, IFNG, IL33, LONP1, MTDH, NGB, PLIN4, PRDX1, PROM2, RRM2, SLC1A4, SLC2A1, SLC3A2, SLC7A5, TFRC, TP63, TRIB3, VEGFA

Column: main.nxml-Table_3-Gene_Symbol; main.nxml-Table_4-Gene_Symbol
Genes (13): ATP7B, CXCL2, FLT3, G6PD, IFNG, LONP1, MTDH, NGB, PROM2, SLC1A4, SLC7A5, TP63, TRIB3
